Source: Rummagene, which extracts columns of genes from supplementary tables. Genes are given as human symbols even where the study used another organism, and not in the table's order.

Genes (97): A1BG, A2M, AFM, AFP, AGT, AHSG, ALB, AMBP, AMY2A, APOA1, APOA2, APOB, APOE, C3, CFH, CLU, COL3A1, CP, CSN1S1, CSN2, CSN3, DMKN, F2, FBLN1, FETUB, FLG, FLG2, GC, GPI, GSN, HBB, HGFAC, HPX, HRNR, IGL, ITIH1, ITIH4, KRT1, KRT10, KRT13, KRT14, KRT15, KRT16, KRT17, KRT19, KRT2, KRT20, KRT23, KRT24, KRT25, KRT27, KRT28, KRT3, KRT31, KRT32, KRT33A, KRT33B, KRT34, KRT35, KRT36, KRT4, KRT5, KRT6A, KRT6B, KRT6C, KRT7, KRT72, KRT73, KRT74, KRT75, KRT76, KRT77, KRT78, KRT79, KRT8, KRT80, KRT82, KRT83, KRT84, KRT85, KRT86, KRT9, LALBA, ORM1, PGLYRP2, PLG, PRSS1, SCN2A, SERPINA1, SERPINC1, SERPIND1, SERPINF1, SERPINF2, SPP1, TF, TUBB1, VTN
Column: 41421_2024_764_MOESM5_ESM.csv--PG_Genes

Paper: PMC11894098
